Source: Rummagene, which extracts columns of genes from supplementary tables. Genes are given as human symbols even where the study used another organism, and not in the table's order.

Genes (14): RPS26, RPS18, RPS20, RPS19, RPS27, RPS15, RPS17, RPS21, RPS24, RPS16, RPS28, RPS25, RPS23, RPS29
Column: 221_2021_6183_MOESM8_ESM.csv--Subject
Caption: Supplementary file8 (CSV 774 kb)

Paper: PMC8541949
